Source: Rummagene, which extracts columns of genes from supplementary tables. Genes are given as human symbols even where the study used another organism, and not in the table's order.

Genes (357): ABHD17A ADAM15 AFF1 AGO3 AGRP AKAP10 ALKBH4 ALX4 AMBRA1 ANKRD23 ANKRD36 ANKRD39 ANKRD40 ANXA4 ARF5 ARID1B ARID5B ARL5B ARL6IP6 ARPP19 ASXL2 ATL1 ATP5ME ATP6V0D1 BACH2 BAG5 BAMBI BNIPL BRD1 CAPRIN1 CATSPERD CCDC121 CCNG2 CCP110 CD72 CDC25A CDKN2C CERS5 CETN3 CFAP43 CHAC2 CHD3 CHD7 CHEK1 CIAO1 CIAO2A CIAO3 CIBAR2 CKAP4 CLTCL1 CNOT1 CNOT2 COMMD10 COPG1 COPS4 CSK CSNK1G2 CSTF2T CTRL CTSK CWF19L2 CXADR DAAM1 DCAF5 DCAF7 DDX24 DEPDC4 DIP2A DIPK1A DLG2 DLX2 DNAI1 DNAJB9 DNAJC19 DNAJC22 DNAJC3 DPY19L1 DYNC1I2 DYRK1B EEA1 EED EFHB EIF2S2 ELOVL1 EPHA7 ETF1 EXD2 EXOG FABP3 FAM114A2 FAM168A FARS2 FDFT1 FER FER1L5 FOXN2 GART GATAD2B GDE1 GDPD3 GLG1 GLT8D1 GLUL GNL3 GOLGA7B GOSR1 GPD1L GPN1 GPN2 GPN3 GPT2 GSTO1 GTF2I GTF3C3 H3-3A HAX1 HECA HIRA HNF4G HOXD13 HSDL2 IGF2BP3 IL6 ILKAP INHBC IPO9 ITPKB JAK1 KANSL3 KIAA0513 KIAA1958 KIFBP KIZ KLC1 KLF6 KNTC1 LIN28B LMO4 LNPEP LRP6 LRR1 LRRC8C MAGOH MAP1LC3B MAP2K7 MAPK1IP1L MBLAC2 MED23 MEIG1 METTL15 METTL9 MFAP3 MKRN2 MKRN2OS MKS1 MRPL16 MRPS14 MSL2 MTERF4 MTMR7 MYL5 MYNN MYO18B MYO1C MYO9A MZF1 NACC1 NCAPD3 NCKIPSD NDE1 NDUFC2 NDUFS5 NFYC NGLY1 NICN1 NLGN1 NOTUM NR4A2 NSUN2 NT5DC3 NUDT6 NUP50 OST4 OXSM PANK2 PBRM1 PCGF6 PCK1 PDIA5 PDPR PGAP6 PHF23 PHKB PIK3CB PJA2 PLCH1 PLEKHH3 PLOD1 PLXNA2 PNPLA8 POLR3C PPP3CA PPRC1 PRDM5 PRDX6 PRKAR1A PRKAR1B PRKAR2A PRMT1 PRPF3 PRPF40A PRR11 PRSS35 PSMB2 PSMC4 PTAFR PTER PTPN14 R3HDM2 RAB14 RABEP1 RABGAP1L RAET1E RALY RARB RASIP1 RBBP6 RBM23 RBM33 RBX1 REEP3 RELT REV3L RHOA RICTOR RMND5A RND1 RNF111 RNF145 RNF149 RPL22L1 RPL26L1 RPS13 RPS29 RPS5 RPS6KL1 RPS7 RPTOR RRN3 RSRC2 SATB1 SCUBE1 SEMA4A SEMA4C SENP1 SENP8 SERPINC1 SETD7 SIKE1 SIPA1L1 SIPA1L3 SKA2 SLC12A2 SLC25A20 SLC25A24 SLC2A3 SLC35A1 SLC35G2 SLC4A1AP SLC4A9 SLC60A2 SLC61A1 SLC9A9 SLF2 SMYD2 SNRK SNX1 SNX14 SOCS4 SON SP3 SPA17 SPAG16 SPATS2L SPCS1 SPECC1 SPTLC1 SRGAP3 ST3GAL3 STAG1 STARD7 SUCLG2 SUPT7L TAB1 TAF5 TBC1D5 TCP11L2 TCTA TDG TEDDM1 TEX9 THAP5 THAP9 THUMPD3 TIMM10 TKT TMEM127 TPP2 TRIM37 TRIP4 TRMT1 TSEN2 TSPYL4 TUBG1 UBAP2L UBE2E1 UBE2L6 UBP1 UBR2 UBTF UGT8 USP4 USP48 VCP VPS26B VPS33A VRK1 WASL WDHD1 WNT16 WTAP XBP1 YLPM1 YRDC YWHAB YWHAE YWHAZ ZBTB48 ZCCHC14 ZDHHC14 ZDHHC5 ZFHX3 ZMAT2 ZNF23 ZNF318 ZNF461 ZNF493 ZNF518A ZNF536 ZNF546 ZNF567 ZNF764 ZNHIT3 ZNRF3 ZSCAN5A ZSWIM6 ZZEF1
Column: 13073_2016_308_MOESM16_ESM.xlsx-Additinal_file_16-Name

Genes (26): C1QBP CLTC DNMT1 DRG1 EIF3I ING4 ING5 KAT7 KMT5B KPNA1 KPNA2 LYAR MEAF6 MRPS14 MRPS34 NAP1L4 NSUN2 PBRM1 QSER1 RPL22L1 YWHAB YWHAE YWHAG YWHAH YWHAZ ZC3H15
Column: 13073_2016_Article_308.nxml--Co-IP_MS_MS
Caption: the mean intensity of all values in the sample or control. Extracts from stable BRD**1**  Summary of BRD1 PPIs identified by co-IP mass spectrometryBRD1-SZC3H15DRG1C1QBPMYST2SUV420H1MEAF6YWHAEPBRM1ING4ING52YWHAZKPNA1KPNA2CHD3/CHD4/CHD53YWHABNAP1L4CLTCDNMT1LYARMRPS14EIF3I3NSUN2BRD1-LYWHAGMRPS34QSER1YWHAHRPL22L1

Paper: PMC4855718
